Source: Rummagene, which extracts columns of genes from supplementary tables. Genes are given as human symbols even where the study used another organism, and not in the table's order.

Genes (5): RIPK1, MLKL, RIPK3, IL18, NLRP3
Column: main.nxml--Gene_abbreviation
Caption: was obtained from NCBI. The designed primer sequences for each gene are shown in **Table 1**  Sequences and parameters of the primers used for qRT-PCRIL-1βIL-18NLRP3Caspase-1RIPK1RIPK3MLKLβ-actin

Paper: PMC8717573
